Paper: PMC2713505
Source: Rummagene, which extracts columns of genes from supplementary tables. Genes are given as human symbols even where the study used another organism, and not in the table's order.

Column: v1.xml-Table_1-Entrez_Symbol
Genes (138): ABCB9 ABLIM1 ADAM19 ADAM23 AK5 ANK3 APOC1 APOE ARHGAP15 ASAP3 ASRGL1 AXL BEX1 BIRC3 CACNA1H CADM1 CARD10 CASP4 CASP9 CAVIN3 CCN1 CDH19 CDH2 CDKN1A CDRT4 CEACAM1 CEACAM3 CEMIP CENPV CLDN14 CLEC11A COL11A1 COL4A2 COL6A1 CPOX CXCL1 CXCL3 CYGB DACT1 DKK1 DNAJC12 DNAJC6 EEF1A1 EEF1A2 EFS ENC1 FABP3 FNDC1 FOXD3 FXYD6 GAGE1 GAGE12I GAGE2A GAGE4 GAGE5 GAGE6 GAGE8 GJB5 HBE1 HDAC5 HDAC9 HIC2 HRK IGFBP7 ITGA3 JUN KCNAB1 KCNN4 KRT80 LAMC3 LIF LRP1 LRP12 LUM LYPD1 MAPK4 METTL27 MGLL MICAL2 MLLT11 MXD3 MYEOV MYOF NFIA NGFR NINJ2 NMRK2 NRCAM OPHN1 OSBPL10 PANX2 PCDH1 PLAAT1 PLAAT3 PLXNB2 PMEPA1 PNLIPRP2 PRAG1 PRDM7 PROM1 PSIP1 PTPRF RAMP1 RBMXL2 RDH8 RLBP1 RPS6KA2 RRAS RUNX1 S100A3 SAT1 SCARA5 SCGB1D2 SCML4 SERPINB8 SERPINE2 SERPINF1 SERTAD4 SH3PXD2A SLAIN1 SLC12A7 SMAD9 SNCB SPOCD1 SPRR2D SRGN STK32A TAFA5 TGFBI THBS1 TMEM132A TMEM163 TPD52L1 TPM1 TPP1 TUBA3C UBE2L6 VAV3
